Paper: PMC11391500
Source: Rummagene, which extracts columns of genes from supplementary tables. Genes are given as human symbols even where the study used another organism, and not in the table's order.

Column: Supplementary_Data5.xlsx-Sheet1-Table_SIV_DEGs_generated_from_the_TCGA_dataset
Genes (2474): ABCA6, SLAMF8, BATF2, SOX15, XRCC2, CLDN4, ZNF132, SUCLG2, MYO5B, IRX6, TMEM150C, FRY, ELF3, SMIM5, FABP5, MEOX2, FEZ1, AKAP6, ZNF43, CCL26, HJURP, PRIM2, CENPK, IBSP, TGFBR3, LIAT1, COL13A1, RNASEH2A, WDR54, PPP1R9A, P3H2, TRMT9B, VIT, CLDN10, LRIG1, SLC25A20, SAA2, AQP9, ACP6, ACKR2, TMEM92, SDK1, SCGB3A1, PRR15, IL21R, KATNAL2, P3H4, LAD1, RCN3, PLIN4, ODAPH, ZNF708, DLX1, NR3C2, TM4SF19, TNFSF15, RARB, LAMC1, TNS4, KRT75, CNGB1, ARSJ, GPR68, DDAH1, LY6K, NAGS, MT1M, CIART, CSAG3, LNX1, SOX11, SEMA4F, SLC36A1, TOX2, FHAD1, COL11A1, EIF4E3, FOXD1, FADD, KLHL6, COL12A1, FGF2, COL2A1, KRT14, RMI2, PLEKHS1, KAZALD1, RECQL4, DGAT2, RNF180, CST5, LHX5, MLANA, C4B, AMPD1, ADGRF4, NLRC5, THRB, SCNN1G, GMPR, SYNPO2, ZNF829, CAB39L, MPP7, STXBP6, TRAPPC6A, VSIG1, WDR31, TMEM132B, FBN2, ABCD1, BIRC5, CHPT1, MEIS3, SMR3B, GJA3, FLT1, CMPK2, SH3BP5, MAN1C1, SAMD9L, ABCB1, FRMPD1, ROR1, CCM2, CCN4, MYOT, ZC4H2, NOXA1, KRT16, CDO1, ABL2, CALB1, KIF4A, SCARA3, CENPA, PKMYT1, ZFP82, MYO5A, MFAP2, FEN1, SCN3B, S100A2, YEATS2, CPXM1, CASQ1, STX1A, ZNF879, ARHGAP20, CBX7, MDFI, FUT2, TP63, BLACAT1, NKX2-3, LYVE1, DCBLD1, PRR36, IL36RN, FBXL16, SLC13A2, BLM, HAS3, ZNF486, TSPAN8, TMEM125, PDZRN3, GJB5, TIMP4, CENPO, COL6A6, CDCA4, WARS1, ZNF461, STC2, CHDH, SLC60A1, SLC2A1, GATM, ZFP3, NKD2, KRT6A, CYP24A1, MSR1, SIM2, GPLD1, REEP2, NEBL, PRRT3, CSAG1, CLEC11A, LACRT, PTPN20, GREM1, FSTL3, ERBB4, MELK, PPP1R14C, HPN, CREG2, RORC, SQLE, NXPH4, RRM2, IRAK1BP1, KRT5, TENM2, BCAT1, LTF, CYP4F8, CHADL, MANSC1, KIF20A, CXCL17, RTP4, KLHL40, CSF2, EHD2, GNA12, PRADC1, OSR2, LDOC1, SMIM10L2B, CD36, FBXO40, SPOCD1, C18orf54, CDCA5, NNAT, ZNF443, ARB2A, NFIB, KCNK5, HOXA1, CHST11, ZNF493, CLEC10A, RBM20, RPH3AL, BPIFB1, PLK4, ENPP3, GADD45G, SLC16A14, SHOX2, PCDHGB5, FAM107A, GDPD3, APOBEC2, CPEB3, DOK5, MYOZ3, PODXL2, ICOS, PLN, SSBP2, SLC2A6, LMNB2, EYA1, CFD, STAC2, CIT, ATP6V1C2, GNAL, PXN, NID1, ADAMTSL3, CHI3L2, IGF2BP2, ENPP5, JADE1, ZNF568, CAND2, H4C9, TNFRSF8, ZNF649, ZNF439, MT-CYB, SEMA3G, SPTSSB, HIBCH, FANCA, FRMD3, COL7A1, ZNF595, RAG1, MYO10, CKS2, HLA-F, CEMIP, CYB5A, NFE2L3, NUDT12, ZSCAN18, ALDH2, TREM1, OCA2, CSN3, C9orf152, EPHB6, IL36G, IGFL2, GCNT3, DTNA, H2BC11, EME1, CA9, DPF3, TRIM55, MEIS2, XPR1, TRPC6, ZNF667, CBLB, CD7, PHYH, PODN, ADAMTS14, RPL15, MTHFD1L, H2AC8, TRIP13, VWA5A, MISP, VEGFC, PAMR1, SPP1, ZDHHC2, CDC6, HOXC13, OIP5, FREM1, TMEM220, PADI3, TNFRSF12A, RBP4, HMMR, SARM1, CKAP2L, ITGA1, GLB1L3, MYO7B, IFI27, ZNF837, TMEM170B, ESPL1, HMGCS2, KRT83, MANEAL, HOPX, SMDT1, BPIFA2, CMTM8, BRCA2, SERPINE1, AGT, ATAD5, CCDC146, HOXC4, PLK1, SETMAR, HP, EPPK1, ECT2, KLF2, HSD17B2, FAXDC2, SLC7A5, HOXD9, TRIM59, CDC25B, SLCO4C1, C1orf210, NAAA, SLC16A11, OLFM4, ROM1, PDPN, BEND6, HHATL, P4HA1, PLEKHA6, HAP1, SHROOM3, ANO1, COL4A6, EDN3, PRR16, ABCA8, PLEK2, HOXC9, NXPH3, SLITRK4, CEP55, ACSS2, ALPK3, COL4A2, AOC3, CD276, ADIPOQ, TMEM108, MRGBP, ZNF347, GRAMD2B, TXLNB, MYLK4, FPR2, OCIAD2, FLNA, LOXL3, RHEBL1, E2F1, CCNG1, MCF2L, PENK, STC1, RND1, POPDC3, OSBPL3, MFAP4, RAI14, STRIP2, PTGDS, BMP4, MUC5B, UBE2T, EFNB1, PLAC1, ACBD4, TFF1, SLC37A1, FOLR3, PDHB, HSD17B6, KIF15, NPBWR1, AFAP1L2, KIF11, N4BP3, PPP4R4, FAM171A1, FABP3, PRR9, PKP1, PARD6A, SMARCD3, TFAP2E, AURKA, FOXE1, ADCYAP1R1, MAGI2, CCDC125, CIRBP, NRAP, HTN1, MTFR2, ICAM5, ACSM3, LAMA5, RSPO3, EPHX2, HNMT, CXCL13, TRNP1, SPOCK1, CLDN11, KBTBD12, MYO7A, ISM1, AWAT2, FOXF2, RNF207, LMOD1, ADAM33, DBF4B, LAMB1, MOGAT2, GPT, PIP5K1B, KRTAP1-3, CDCA2, IGF1R, SAMD9, LGR6, INPP5J, MAGEA11, TRAM2, MACC1, TLE2, SLC7A8, CYP3A5, FAAH2, C16orf89, TMEM231, XCL1, PTGER3, ASPHD2, NEIL1, TMEM217, KCNQ4, CGNL1, MCEE, CLEC7A, ATP8B3, SHC4, SLAMF9, THRSP, AQP7, NAALADL2, CCNB1, FADS1, ME3, LIMCH1, CYSLTR2, ACAD8, PIP, SLC6A12, HIF3A, HOXC11, STARD4, PPP1R12B, RALGPS1, SCG5, IL1B, TRPA1, TOR4A, ELF4, ADAMTS2, ZNF570, CLEC12A, TONSL, NRXN3, RAD51, SMTNL2, NDN, GZMB, GNGT1, TSPOAP1, TMEM8B, SNAI2, REEP6, MEFV, FPR3, PLCB4, TSHZ3, SYNGR1, CRISP3, BICD1, CHSY3, FXYD1, ST8SIA2, IL33, SELE, KLHL41, SACK1H, LHFPL2, ATP8A1, KIT, IL1A, CYP4B1, PRH1, SLC16A4, IFIT1, CD1E, HSPG2, SMIM22, FHL1, SERPINA3, ATP6V0E2, GJB4, NTF3, RARRES1, BARX2, SPARC, UCN2, ANXA8L1, FOXS1, OGFRL1, KLF15, SBSPON, PSRC1, DNALI1, GLRB, ITPR1, PEBP4, IL20RA, KCNK1, PLOD2, CD109, NR4A3, PCLAF, NUPR1, CSRNP1, PLP1, TESC, TMEM71, PBX1, C2, LRRC39, GRIN3B, ADGRE2, RNF157, ADCY5, CLEC4E, ACKR3, CLCA4, SATB1, CREB3L4, HOMER2, DNAH17, STON2, GNA14, CX3CR1, BCL2, EPHA7, TROAP, PMEPA1, PEBP1, SNTB1, PPP1R1B, PTPRH, EN1, HOXA10, ARSI, TMEM213, ART3, MAOB, SLC6A1, DOCK3, HSD11B2, ADGRL2, MYH2, STK31, IL24, HLA-B, RNF213, PLAC9, LPO, FXYD5, ZNF608, IL4I1, MUC21, ACYP2, SLC1A4, NPDC1, LTK, PPDPFL, CRACDL, SLC7A4, KNTC1, PRAME, LRG1, HLA-G, SLC7A2, MT-ND2, MLXIPL, MCTP1, CKMT2, CAPN5, GALNT2, SCN8A, HIGD1A, CDKN3, MMP11, ISOC1, SERTAD4, CENPE, FN3K, MT-ND1, ENDOU, STX19, SLC25A4, IFITM1, CADM1, SGIP1, NCOA7, PDZD7, FBP2, QRICH2, TGFB1, RGS20, AMZ1, PANK1, PYGL, TAS1R3, SCUBE1, GYG2, ZWINT, CIP2A, F2RL2, THSD1, GUCY2C, ROBO2, B4GALNT1, ADCY6, CYP4X1, ECRG4, GTSF1, TTYH1, SPRY4, LRFN4, MYB, SCARA5, MAL, CHEK1, SYN2, PTHLH, SHCBP1, FOXL1, MMP10, FSCN1, SOX12, SGCA, CRISPLD1, LMOD2, CYP2U1, RASGRF1, HOXD13, IGF1, TLX1, MAPKAPK3, CYSLTR1, ACTR3C, CXCL2, KRT85, STIL, TSTD1, PDK4, PAEP, TF, CLDN3, GABRP, FOSB, RAB31, USP54, ZFP92, CNTN4, STAT1, ITGA3, LOX, TNFSF9, RGMA, CRABP1, CFAP69, CGREF1, CHST15, ARPC1B, PDGFRB, GLB1L2, ADA, CAMK2B, CAPN6, SORT1, ITGA6, ST6GALNAC1, TH, MMP16, FANCI, AADACL2, S100B, IL7R, IGFBP6, NPNT, GULP1, MYH7, NCMAP, MMP2, GSTA1, CDH6, EFHD1, IL2RA, MTBP, ONECUT2, SPEF2, SLC16A3, NETO2, SLC38A3, ZBTB7C, CIMAP3, CXCL12, OASL, IFI6, FUT6, AOX1, WDHD1, WFDC2, TMEM171, ERP27, SNED1, CRAT, NCAPG, HOXA5, H4C8, PI16, ADM, BCL11B, AGR2, PAIP2B, ATOH8, ZNF717, REPIN1, TK1, PHYHD1, TAP2, STK17A, LAMP3, ZNF563, CARNS1, RFC4, PALMD, MTFR1L, ALDH9A1, CCL24, PDE6B, KHDC1, CRYL1, GP2, LDHD, BMP2, PRDX2, NIPA1, WIF1, ENPEP, TRIL, GK, GALNT16, TOP2A, UBE2S, STRA6, SLC6A4, SLC34A2, ODAM, ELFN2, RASD1, NWD1, PPP1R3C, DAPK2, THEMIS2, SMCO1, ASAP1, PTTG1, ITGA11, P4HTM, EMILIN1, SERPINB5, MAP2K6, TSGA10, ACAT1, IQGAP3, IGFBP5, CEACAM6, EPB41L4A, COL5A1, SNX31, RACGAP1, SASH1, INSYN1, BGN, CHST9, SERPINB7, ZNF853, GPR4, RORB, COL4A1, LYZ, SLC25A34, PLAAT1, PBK, ITM2A, NFIA, GSDME, ADAM12, MMP17, COL5A2, KCNB1, IDO1, NGB, LRRC15, WNK4, ADCY2, CA8, HADH, BPIFB2, HSPB8, CES3, ZNF569, MAGI1, HES2, EGR1, PADI2, ADGRE1, HEYL, GSDMC, LAMP5, CALHM5, IL34, CFAP251, PSCA, NECTIN1, ECHDC2, ADRA2A, ZIK1, SPINDOC, FGF13, LAMA4, ACVR1C, TRPV3, PRC1, PHKG1, MMP19, PLAGL1, F8, SLC20A1, SLC11A1, GPT2, ATP1B3, BEX4, RBPMS, TNNC2, ASPNAT, ZNF345, DUSP26, C4A, ACTA1, PIEZO2, PPP1R3A, TYMP, PRH2, KREMEN2, SVIP, SPRR1B, CLIC5, FCGR2A, FAM221A, CLGN, CNTNAP3B, WNT7B, ADCY7, SCN2B, CCDC102B, ABI3BP, BRIP1, CLDN23, CCNB2, SACK1D, CERCAM, SHISAL1, NDE1, SHF, PARM1, TMEM200B, TENM3, MARCHF3, IL11RA, CABLES1, ZNF253, MDGA1, VEGFA, ZNF415, ALDH1A1, JCHAIN, BTC, HOXA3, SH3BGRL2, PRR15L, SLC26A2, CEACAM7, APOBEC3B, GPRIN1, MOXD1, NRIP2, COL3A1, ETV1, GPRIN2, SLC6A17, SLC24A2, EXT1, GNE, TRPM2, SLC16A6, PAQR8, ABHD5, MYH7B, LAG3, FAP, ZNF577, PDE1A, TMEM25, GFRA1, SMIM10L2A, KY, FHIT, ELAPOR1, EDA2R, ZNFX1, LIPE, PTGIS, HOXD11, PTX3, FRZB, CLIC6, SYNE4, PCDHB4, SCGB2A2, CLCA2, MMRN1, IL31RA, PCDH17, BTG2, BEND7, TNS2, OAS3, NFIX, PPP1R1A, SBK1, KCNIP2, B3GALT5, TSPAN6, ARHGAP44, GNG7, FMO1, SLC44A4, LMOD3, RBP7, ACADVL, ZNF469, ZNF320, MYO1B, CYP4F12, RASAL1, MMP28, GTSE1, PCDHGB6, DCD, ASF1B, ACHE, SKP2, CILP2, PLIN5, STEAP4, SERPINA5, GBP5, FOSL1, FN1, TMEM150B, WSCD1, PDE9A, FST, DLX2, SYTL5, FTCDNL1, SOX5, PPARGC1A, BSPRY, XK, GPRC5B, RASL11A, NCAPH, CA3, PDGFD, RHOU, MCM5, MAMDC2, BNC1, CACNG6, LAMB3, ZNF583, POLE2, CYP27A1, RNF150, CH25H, LMO3, CRACR2B, SGO1, DUSP28, KIRREL1, MYL5, GGT5, MGLL, CLYBL, UPP1, LRRC8C, NYNRIN, TNXB, KIF9, SLAIN1, TTC9, PTCH2, MMS22L, ZNF281, LAMA3, DES, ZNF331, FAM124A, DEGS2, ADAM19, PXMP4, SLC19A1, SPRY1, CILP, CDH24, NREP, AIF1L, CGN, SMAD9, KRT9, CENPN, SEMA7A, NEK2, RND2, ICA1L, ASB5, LETM2, LONRF1, RMND5B, LIMK1, RUMY2, EFEMP1, PCDH7, MAML3, TGFA, MUC20, DSC3, TRPM6, HEMK1, PCDHGA2, CPA6, COL24A1, RELN, CIPC, SLC12A2, FAM149A, OSM, MATN3, MUC3A, KLRB1, SPC25, DPF1, MAPT, SYBU, CFP, H3C8, CD24, TC2N, POPDC2, ITGB4, HECW1, CCSER1, FAT2, THY1, RPRM, ZC2HC1A, EFNA5, ATL1, MET, ZG16B, FXYD6, ALDH6A1, ZNF554, DIAPH3, SLPI, PLAU, CHN1, ASRGL1, TSPAN12, MAD2L1, OLFML2B, RPS6KL1, SLC19A3, LMF1, COQ8A, MAT1A, CDH3, DQX1, SAMD14, POU6F1, GPR143, PDE3A, ULBP3, NCAPD2, MISP3, ARRB1, HASPIN, SERPINH1, TMEM200C, AFF3, PTK7, SIAE, MYH11, CNN3, SEMA6C, VWA2, VTCN1, H2BC8, EXO1, ZNF135, KRTAP1-1, CCL11, ERVMER34-1, GAST, OAS2, CYP27C1, SGO2, CDK5R1, BRCA1, FKBP9, SRPK3, CXXC5, LRRK2, COL9A3, MICAL2, MT-ND3, KCNJ11, MMP1, TLR6, SLC44A5, PRR11, HSD3B1, FIRRM, DLGAP1, SLC38A7, SOBP, C1orf115, ZNF844, ABHD14B, KIF18A, LIPH, RAD54B, EPHB1, SLC26A6, CES1, C7, KRT17, LUM, MT-ND5, IFI44, IGFN1, C5AR1, SPRED3, KRCC1, IGFBP3, TCN1, PLOD3, PGF, HPGD, GRIN2D, DUSP23, ZNF737, CXCL9, NELL2, ANKRD35, WNT10A, ABCA9, PYGO1, ZNF420, ACAA2, MGST2, CTSF, ITGB6, TCP11L2, ABRA, ARHGEF39, TCEAL7, MMP3, DIRAS3, KIF3C, FGFR4, SFRP1, ADAMDEC1, PLPP4, NTRK3, GFI1, GHR, DLK1, GPR176, HAAO, CDC20, SLC28A3, MMP13, AMIGO2, PIK3CD, SLCO1B3, COL4A5, LRRC8A, CLEC3B, GAS7, ASAP3, STOX1, CSMD2, COX6A2, PCDHGA9, FMC1, GJB3, MIA, HAPLN1, MKI67, ALOXE3, MYEF2, FAM13C, SORBS2, AMIGO1, RNF125, BEX5, TENT5C, P3H1, PPFIBP2, FOXA1, ALKBH7, SPAG5, ITIH5, ZNF396, ZNF671, PGM5, CPEB4, WWC1, CHRDL1, CXCL10, DDIT4L, COLGALT1, RAB3B, PSORS1C1, SCGB1A1, MGAM2, MAP3K8, EML5, KRT6B, KAT2B, RAD54L, RERG, IER5L, ACADM, PRR27, AQP5, ALDH5A1, RSAD2, MAGEA4, HOXB9, KBTBD11, EMILIN2, COBL, BEX2, P2RY6, CTSC, HRC, MARVELD1, PCP4L1, LAMB4, CEACAM19, IL19, CELF2, PREX2, CYP7B1, COL1A1, ZIC2, SPDEF, CLDN14, ENTREP1, SNCA, ACOX2, COL10A1, KRTAP11-1, INAVA, LCE3D, CTTNBP2, ZNF154, IGSF3, KCNE4, TFF3, ZNF354C, SH3YL1, AQP1, STATH, ESPNL, FOXP3, BST2, FAM110B, MYH14, GPC3, HERC5, SCRN1, PCDHGC5, RAI2, NCALD, CDCP1, EPS8, SCNN1B, ALDH1L2, CD70, IQCN, ARFGEF3, CDR2L, TMEM132A, DDIAS, ARSG, LPCAT1, ACAA1, SLITRK5, CACNB4, ESM1, RHOF, SLC19A2, SPON2, BCKDHB, TNFRSF18, CNTFR, FMNL3, IKZF2, LCN2, TMEM184B, RTL5, SMTN, FLRT2, GPC4, CCNE2, GPD1, MSC, SEMA3C, GALNT18, FADS3, ANO8, IFIT3, PAX5, LMNB1, CRNN, LHX1, UHRF1, OGN, UBE2L6, GPNMB, RBBP8NL, MTURN, KLHDC8A, CBX2, MYL11, ATP2B2, IL17RD, PHLDB2, CX3CL1, PLA2G2F, TMC7, PRB2, CPAMD8, DPT, NPPC, CD200R1, ISG15, BMPR1B, CLU, PYGM, LYPD1, ALDH3B1, FDCSP, CDC25C, SH3BGR, SP140, CCNA2, TNC, MAGEA3, ACER1, MYH10, PHYHIP, CAPS, USP18, SUOX, RNF208, EIF4EBP3, ZNF697, TM7SF2, SPDYC, CCNF, PLA2G2A, MN1, ZNF471, SACK1A, GPR153, MEAK7, MFHAS1, LGALS1, CD164L2, ANXA10, RCAN2, ZNF14, CD38, BMP1, GCOM1, INMT, PYROXD2, GRB14, BBOF1, AKAP7, PTPRZ1, TTC39A, VCAN, FNDC1, MYBPC1, FKBP10, B3GNT4, ENPP4, TEC, OSCP1, BTNL9, PROCR, ANGPTL7, SPATA6, STK10, PPP1R3F, ABCC1, MAP3K14, FRMD5, CSRNP3, MYOM1, HORMAD1, LRRN2, TNFRSF11A, RAB38, GLYATL2, COL8A1, TNFAIP6, KIF2C, DLG2, HTN3, CHTF18, ATP6V0A4, ULBP1, DMBT1, PIK3C2G, GSTM2, CDK6, NEIL3, HTRA1, CXCL8, MAP4K2, BDH2, FNDC3B, FAM111B, CHAC1, EGF, GPR27, ADH1C, LMCD1, SLC47A1, WNT5B, KIF26B, TNNC1, GSTM4, RUMY1, AK9, NOSTRIN, SLC25A23, TDO2, CTHRC1, TEDC2, GNLY, SLC26A9, CTSV, ITGAX, BMAL2, NCAPG2, SLC16A1, RORA, ADAMTS7, SLC5A1, EMID1, PRKAA2, KRT7, SMC4, GIPC2, PGCKA1, JAM2, TMPRSS11B, RYR3, CCL19, ZNF701, NDRG2, SGCG, UBL3, GYPC, ANGPTL1, SPARCL1, ZNF813, SPC24, HSPB6, PLAUR, ARID3A, MPZ, DRC9, CCL2, RNASE7, CA13, PPM1H, EIF2AK2, ERN2, HSPB2, MYBL2, XRCC3, AZGP1, AMY2B, GRAMD1C, FOXC1, TMEM52, OCLN, COL6A3, RASL11B, CIDEA, SLIT3, SDC1, ETFRF1, PCDH1, USB1, SDK2, MC1R, ODC1, HKDC1, ENKUR, FAT1, C6orf141, CKS1B, ACSBG1, PLXNA1, JPH2, CHST2, PKDCC, MAGIX, SLC5A12, FCGBP, ASB11, ZNF114, PSMB9, PIF1, FOXM1, GREM2, KALRN, ZFP36, EPM2A, CLDN8, NID2, LPL, CLMB, SUSD4, SOCS1, ANXA8, CDCA8, CYP1B1, ATP13A5, LDB3, CAPN3, SEC11C, ACACB, AEBP1, HJV, ZNF704, AMTN, GKAP1, CSPG4, CCDC9B, SV2B, PON3, TCEA3, CALCOCO1, TMT1A, SLC6A15, CDC45, ATP6V1B1, ENTPD7, ZNF677, ABO, SKA3, ECSCR, IGF2BP3, NTN4, LIFR, SYDE2, LXN, MST1R, FAM174B, DDO, DLX6, HEPHL1, HOXD10, KRTAP3-1, TIPE1, OSR1, GINS4, PRB4, ANKRD31, ALDH1A3, DGAT2L6, NUSAP1, BUB1, FABP7, NDRG1, PGR, ADAMTS6, ZFP28, EN2, KIF23, DSG3, GPD1L, SCIN, DNAH1, PLEKHA7, ATAD2, UBXN7, SELP, MND1, ABCA3, MYRIP, TMEM158, HOXA7, SLC24A3, ECHDC3, TRDN, IFIH1, PLEKHG6, GJB6, ZNF790, PDLIM3, RELT, SNX10, DISP2, MPV17L, GAMT, PPM1L, PKIB, ATP2A1, SAMD5, ZNF91, TMEM98, NT5M, ACKR1, DCLK1, PDCD1LG2, DDIT4, RGS4, TREM2, AGRN, PALM, MSN, CAPN13, ZC2HC1C, COL21A1, NCF2, NOS1, ANK2, CAPN14, IGF2BP1, FOLR1, RIMS2, ANXA9, CISH, KRT23, CTSG, LOXL2, LTBP1, PLXND1, PECR, KLHL31, MACROD1, F10, IL6, KCNJ8, ITPR3, CPXM2, CENPF, TNIP3, APBA2, MTLN, ZBTB16, FGD6, TCEAL2, GPR15, PLLP, PHGDH, MGST1, GJC1, JAG1, SEC14L6, DUSP1, ZNF425, GASK1A, FNDC5, C3orf18, HMGN5, ZNF329, TCAP, L3MBTL4, GINS2, ZFYVE28, LAMA1, PRKDC, CYP11A1, ARHGEF26, KRT32, PRELID3A, CHRM1, SEC31B, SLC22A1, ELN, SPAG16, TMC5, KLF7, TJP3, HOXD8, KBTBD3, CRBN, MT-CO1, PDE1C, CENPI, XAF1, PTN, LRRN4CL, MGAT4A, DACT2, FAAH, AFAP1L1, ADGRB2, SHROOM4, DCT, CD207, KNL1, AMT, MMP14, UBE2C, THSD7B, ID4, ACADSB, KHDRBS3, ASPM, ZNF385D, EVA1C, CELSR3, MGMT, ESRRG, NUP62CL, SYT1, IL17RC, ABCA5, SH3BP1, CEACAM1, TPX2, ACTG2, DYNAP, HID1, EIF5A2, DDX60, ESCO2, BOP1, MINDY1, MX1, IL20RB, FYCO1, ZBED2, PRUNE2, RRAGD, PIGR, GBP1, MPC1, CDK1, NRG2, EPHB2, CYP27B1, CAVIN3, ZNF571, DRC3, SLC4A4, BASP1, NEMP1, ZNF429, CLCN4, ZNF880, NR4A1, PNPLA7, NSUN7, GDPD2, ZNF334, GALNT17, FUT3, CYP2J2, POU2AF3, GUCY1A2, ERCC6L, PRB3, EPB41L3, TAP1, COL27A1, OAS1, RBP1, SRPX, SNRPN, ZNF862, SH2D5, DBNDD1, TMEM38A, HYKK, MACROD2, ATP1A2, KCNAB1, DIRAS1, EDDM13, CHAD, CNGA1, NLRP10, PLPP3, CTNNA3, SEMA3A, ANKRD23, EPSTI1, HLF, CRYAB, CAV1, PDE4B, UBXN10, APOD, GSTM5, LMO7, COX6B2, PRR4, KLHDC7B, TSPAN10, GPR39, FAM3B, NKX3-1, KIFC1, SMYD1, PLCXD2, CDH19, ANG, PPM1K, MAP1LC3A, QPCT, AURKB, PDZD4, VSIG2, FOXD2, NICOL1, ZAN, KRT33A, PEG3, MTARC1, CALML6, H3C10, TMC4, PRKN, SUGCT, KIF18B, RPS6KA6, TUB, NDC80, MCM4, KRT4, GADD45B, MLPH, PTPRN, PLIN1, ARHGAP6, SLC27A6, DNER, GPR161, AADAC, AIM2, CST4, CFTR, BICDL2, CRTAC1, TUBB3, ACSF2, FITM2, FMO2, SMIM10, PM20D1, HSPB7, CAP2, TMOD1, TACR1, MYCN, RAD51AP1, TPBG, CACNA2D2, ACAN, DEPTOR, NOX4, AGFG2, WNT2, SPRY2, LHX9, ASPN, PLAAT3, SOX17, COL17A1, HOMER3, EPHX1, CARD11, NLRP7, NUF2, WNT7A, SIGLEC12, ZNF85, PNCK, LAMC2, PLA1A, FOXO4, GSDMB, HELLS, CCNP, SGK2, GPX8, KRT36, BPIFA1, CHST7, C11orf71, EMP1, NT5E, AWAT1, CKAP2, ZIC5, MYZAP, S1PR5, P4HA2, TTLL3, INHBA, DNMT1, FITM1, CA6, CCT6B, TRIM2, TNS1, BAG2, KRTAP3-2, ANLN, GPRC5C, TNFRSF19, FXYD2, PIMREG, ADAM8, TTK, H2BC12, PAX1, ZNF793, CP, CMYA5, TIMELESS, ABCC6, EMCN, ZBED3, TUBB2B, C15orf62, TMEM52B, COL6A2, SFN, CD80, CDON, E2F7, ADPRHL1, LPAR3, KIF14, LILRA6, RAP2B, SLC1A1, NOVA1, MYOM2, CEP15, KCNMB1, NR4A2, HOXC8, USP2, TFAP2B, TMEM139, RNASE10, PERM1, SOSTDC1, CAVIN2, NTM, LRRC26, ZNF711, MT-ND6, BMP3, ZNF433, SHISA6, DHRS7C, ORC1, TMEM63A, IFI44L, ZNF470, ZNF607, SELENOP, CYP2R1, KRT25, FADS6, NECAB1, AK7, IFIT2, KPNA2, MITF, ZNF808, ENO2, CXCL11, ANKRD6, BAIAP2L2, DDAH2, C1QL1, LHX2, SLC2A10, ADAMTS12, DEFB1, STEAP1B, SLC2A4, DUSP9, ZNF83, FA2H, PLEC, ULBP2, SAA2-SAA4, KHDC1L, HIF1A, ABCA12, MKRN2OS, PDCD4, ZNF662, STBD1, MAB21L4, FAM3D, TNFSF4, HS3ST6, CDKN2A, EGFL6, N4BP2L1, CDCA3, DLX5, HTR7, HPGDS, ZNF506, LRRC2, HOXC6, GMDS, GALNT12, RAB17, SLC3A2, NUCB2, ALDH1L1, ZNF626, KIF20B, KLK1, ANGPT1, RAC2, DEPDC1B, DNAH9, PARP12, NCS1, TLR5, MMP12, GNAZ, H2BC5, GABRQ, ASPHD1, TBX2, DMD, FCHO1, SLC9A4, PRELP, PILRA, TRPV6, TBX3, PKIA, AUNIP, PPP2R2C, BUB1B, H3C4, IQANK1, S100A1, SMPX, ZNF254, SELENBP1, H2AC11, TNFRSF4, ACSS3, SCN4A, SMC2, GGT6, CRYM, PTGFR, IGSF10, LPIN1, ARHGEF10L, TEX9, ACP3, MLIP, TIGIT, RBFOX1, GARNL3, LONRF2, CHL1, FMO5, SLC17A9, SLC27A1, PER3, PMEL, PKNOX2, LRP8, SYPL2, ASB9, SLC15A3, SLC52A1, FOS, LRRC20, MYADML2, HTR3A, SPNS2, SLC16A7, PCSK9, CACNA1A, ARHGAP11A, SCARF2, GPRASP1, SLC44A3, DAGLA, DNMT3B, FBXO45, TNNI2, ACP5, APOBEC3A, ALDH1A2, MYOZ2, MCM7, TRIML2, S1PR1, FIBCD1, THBS2, MEIS1, PROC, BMERB1, BORA, LILRB4, CCL5, AHNAK2, DNASE1L3, CENPM, DNA2, C6orf58, TEDC1, MAP6, SLC27A2, ADORA1, ADH1B, DLX4, MX2, DOP1B, PLOD1, NPW, SLC25A25, OLFML2A, BOC, NAV1, SLC13A3, EHF, PIK3R1, ROR2, KNDC1, MSRA, SOD3, NBEA, ETV2, ARTN, ZNF681, GDF10, MICB, DTL, APBB1, CLSPN, ETFDH, NICN1, TTYH3, SPATA18, C1QTNF6, POSTN, TMPRSS2, ADAMTSL2, OSCAR, ICA1, GPR50, OLR1, KCTD6, XPNPEP2, SACK1B, TNFSF11, KCNJ16, PRG4, FANCB, ACOT7, NEFL, NRG1, MUC15, MUC7, ORC6, UQCC5, DIO2, GLIS1, DEPDC1, COL22A1, MTARC2, SDS, HOXB7, NRIP3, GALNT6, RETREG1, TLCD4, EGR3, MYOZ1, FGF7, PXDN, MYOC, KRT35, FCER1A, RASEF, TACC3, AMOT, SULF1, SKA1, TNFRSF9, DLGAP5, MSMB, MYO1G, ALOX15, ZBTB47, CGAS, SH2D2A, H2BC4, HTRA3, LYRM9, ZNF287, FRAS1, PTPRN2, MCM10, COX7A1, AP3B2, TGFBI, MCM2, FOXL2, HK3, PRKAR2B, ERFE, CHIT1, GINS1, RBKS, RTN4R, IL11, SYNM, POLQ, FERMT1, CHCHD10, SORBS1, SYT8, MYO15B, DEPP1, ANO5, CIDEC, BCAS1, IFI35, HELZ2, SCNN1A, ATP13A4, EDNRB, ENO3, SLIT2, CYP2E1, MYO5C, COL5A3, CLCNKB, P4HA3, LRRN1, SPOCK3, MGP, SESN1, UCP3, COL1A2, PRLR, PPARG, FZD2, ZBTB18, TMEM178B, HMGB3, PROM1, ACSL1, ZNF596, AR, DEPDC7, COL16A1, GPR158, APLN, STRIT1, AKAP19, CD302, ADHFE1, CCL28, MYLK, PLEKHB1, TRABD2B, DACH1, RDH16, F2RL3, CDK20, FAAP24, FAIM2, SLC9A2, ZNF736, DTX3L, FGFR3, CERS3, CCNE1, FCGR3A, EEF1A2, CNN1, MMP9, NRP2, MB, RPE65, KYNU, SLC39A4, PAX9, HOXC10, ANGPT2, APOL1, C2CD4C, PDE8B, SMPDL3A, POGLUT2, TSPYL5, ZSCAN16, AJUBA, MAGEA6, MUC5AC, PARD3B, SCUBE2, RIGI, GPX3, GTF2IRD2B, VAV2, DYRK1B, H2BC9, LRP12, CDT1, PARP14, MYLK3, SMTNL1, SHMT1, MYL3, HMGA2, ADAM22, GCNT2, ELF5, CELSR1, SULF2, SLC7A11, FNDC4, CTLA4, GPRASP2, ITGA5, PTGFRN, PLA2G7, TICRR, OBSCN, DDX11, HROB, FZD4, DSE, SOST, CDH11, CD1C, PCCA, SHOC1, EYA2, GALNS, DDX60L, ABCA1, COL6A1

Column: Supplementary_Data6.xlsx-Sheet1-Table_SV_DEGs_generated_from_the_GEO_dataset
Genes (808): STAT1, EPPK1, RGS4, MYBPC1, TTC7B, BMP2, NOX4, GNLY, ASPN, CYP27B1, TRIP10, CHN1, CDH11, GYS2, TRNP1, KLK12, PGBD5, TNNC2, CLU, GPR171, CA2, COL10A1, LYVE1, FSCN1, CMPK2, CYP4B1, CXCL8, APOD, ADGRG2, ALDH3A1, GNE, CDH3, GLIS3, HSPB8, ICAM1, ENDOU, AADAC, ADAM12, SLC44A3, DAPL1, ELOVL4, PARP12, EVPL, SERPINB2, ITGA5, COXFA4L3, CARD18, IL1B, ASPRV1, ELF3, LNX1, CXCL10, C5AR1, TCP11L2, IFI6, KRT4, ANKRD35, MACC1, CNFN, ZNF750, PLN, CAPN14, SLC28A3, FN1, COL3A1, FAM3D, IFI35, BCAT1, GRHL3, TNFRSF12A, TGFBI, DEPTOR, CRISP3, MGLL, XIRP2, SMAD7, SMIM5, SLC26A2, RGS20, RSAD2, TSHZ3, KAT2B, ITGB6, LMOD2, MAGEA3, EHD3, FNDC1, C1QTNF7, SORT1, CAPN5, PTX3, CRIP1, STRIP2, COL8A1, PSCA, PDPN, RTP4, NOSTRIN, PLAAT1, NEFL, SHOX2, USP18, GULP1, GPNMB, FCER1G, VEGFC, RNASE4, HOXD10, LYPD1, EMP1, ETFDH, MEIS2, SYT8, ALOX12, DHRS11, TNFRSF11A, CHI3L1, THY1, MFAP4, MEIS1, CAPNS2, GPR176, PNLIPRP3, FCER1A, PCSK1, ENO3, PPP1R14C, PADI1, PLAT, AGR3, PRTFDC1, GPAT3, COL4A5, NEBL, PLCB4, ACADSB, PPP1R1B, CCL3, ITGA3, SCGB1D2, CEMIP2, LOX, MSANTD3, PXDN, SPRR2G, KRT1, VSIG10L, MAL, HAS2, CHST11, CHST2, OLR1, CXCR4, RGS1, SERPINA3, SCG5, SNX31, CA13, KRT23, TMEM178A, ATP6V1C2, MFHAS1, PTHLH, MYOT, MAGEA12, BLACAT1, PPCDC, TMPRSS11B, CWH43, THBS1, NDNF, DCT, RBM20, FHL1, PROM1, KRT24, IL36G, SMAGP, PLLP, COBL, ADAMTS2, GALNT12, CES1, MAMDC2, AZGP1, WNT2, RAI14, FLG, ARHGEF26, FOSL1, MMP1, XAF1, TYMP, FUT6, SLN, GSDME, C6orf132, SPINK6, LRRC8E, LEMD1, SLC24A3, MAB21L4, PPP1R3C, CLMP, TRDN, GBP1, ATP1A2, MYH2, ENPEP, EPHX3, GGT6, IGFL2, GPX8, CYP3A5, ENAH, SULT1E1, ID4, TMEM100, TDO2, SAMD5, SULF1, PTGS2, CEACAM6, SUGCT, TFF3, PRR4, AIF1L, TCEAL2, IFNE, CXCL3, MUC7, GZMB, MYOC, SLC6A14, SCG2, CYTIP, CXCL13, FUT3, ACTA1, RNF128, KRT33A, USP6NL, EPSTI1, FAM149A, PCOLCE2, TNNC1, MUCL1, ADGRF1, IL12RB2, MAGEA6, ESPL1, PCDH7, ATOSA, HOXC13, KLHDC7B, OLFML2B, CYP4F22, CLIC3, ZNF519, MYOZ1, UPK3B, TMEM45A, FPR3, PLEKHG6, FOXM1, CPXM1, ADH1B, OAS2, CCL2, BARX2, SUSD4, COL6A3, COL16A1, EIF5A2, FOXD1, FST, SCGB2A1, IRX4, ARSJ, CEL, IGSF10, CYSLTR1, SCGB2A2, TJP3, LEPR, MAGED4B, MANSC1, GBP5, CHST9, GDPD3, CEACAM7, APOL1, BGN, PLA2G7, GPD1L, ARHGAP32, EYA2, PLS1, DSC1, CYSRT1, CST1, KRT78, GCHFR, CHSY3, TM7SF2, CLDN8, FCGR3B, IRS1, HTRA1, IRF7, BPIFB2, CDC6, APOBEC3A, EN1, LRP12, C9orf152, PIP, UPK1B, PTN, RCAN2, SERPINB13, SLC6A4, MUC4, CPPED1, TMEM45B, LCN2, IKZF2, LCE2B, MMP3, CAVIN2, LCE3D, PMEPA1, GALNT6, MARCKSL1, POGLUT2, NCF2, TMEM200A, CRCT1, GBP6, AMPD1, LRRC15, EVA1A, KRT75, C4orf54, SLC16A6, KCNT2, INHBA, PLAU, BEX4, COL4A1, PGAM2, PI15, PYGM, TSPAN8, CLCA4, ADTRP, TPRG1, IL1RN, PCDHB14, PITX2, CKM, COL7A1, CRNN, SLCO1B3, A2ML1, SPINK7, NR3C2, NID2, IFI27, LMO7, DUOX2, BCAS1, LPCAT1, VIT, LUM, CCL8, COL1A1, RAET1E, SERPINH1, CCNA1, MEOX2, NMU, DHRS9, PIGR, ADGRE2, TFF1, CLGN, TNFAIP3, GRHL1, GJC1, CCN4, DUSP5, PLPP4, LOC100507221, CXCL11, CYP2E1, ADAMTS12, ANGPTL1, SCNN1B, ELOVL6, MFAP2, SPARC, SOX11, POPDC3, CYP4X1, KLF8, CFAP251, KIF18A, SPP1, IFI30, KLK11, POSTN, C1orf116, LTF, PRR9, SOST, SOCS3, PROCR, LIPG, NDRG2, VSIG10, DLX5, CRISP2, PKIA, PRSS3, IL6, KRT16, PRSS27, PLEKHA7, ZNF114, CDKN2AIP, EPB41L3, SHROOM3, COMP, BTC, ADORA2B, PKIB, SCEL, LAMP3, ECHDC2, SMPX, ADIPOQ, DMBT1, SYNPO2L, ST6GALNAC1, ISG15, HS3ST6, SIM2, UPK1A, CXCL6, EGFL6, ANGPT2, KRT14, NPTX2, CXCL9, FADS1, RERGL, LRRN4CL, DACT1, SNX10, OGN, CD69, CSPG4, CSAG3, ALDH1A1, THBS2, ZNF431, AIM2, PDE4B, LRRK2, GRAMD1C, ABCA12, SERPINE1, FNDC3B, COL4A2, RHCG, IFIT3, SPINK5, CCDC102B, STEAP1B, BST2, PCDH17, FAM3B, OCLN, MMP9, HOMER3, SCARA5, MAB21L3, FAP, CTHRC1, COL4A6, PLP1, MYO5C, ADGRD1, PAQR8, LIFR, GREM1, CTTNBP2, CTSK, MTCL1, GGTA1, KHDC1L, ABTB3, IL17D, TTC9, MYH7, CEACAM1, KIF4A, ABAT, P3H4, TMEM158, NUCB2, TAP1, ARTN, CDKN2A, CDSN, CALB1, SLC2A3, SERPINB4, MYL11, CSRP3, IL18, CRYM, C1QTNF6, STATH, FAM221A, GREM2, ENTREP1, S100A7, HENMT1, MMP12, TSPAN6, MB, SLC27A6, MUC1, LDOC1, TMPRSS11E, GPT2, COL17A1, MUC5B, CAB39L, WDR72, CYP11A1, CNTNAP2, TFPI2, ZNF823, SORBS2, NYNRIN, COL12A1, SVIP, ECRG4, FJX1, COL11A1, ATP12A, TCHH, KLK13, TMPRSS2, C6orf141, CYP24A1, NFIL3, IFI44L, SULT2B1, ZIC2, MYL2, PLAC8, CASQ1, MMP7, TF, ZNF185, EMILIN1, ANXA9, MICAL2, CXCL17, WFDC12, GAS1, IGFBP3, OSMR, SLC7A11, AMY1A, CCL20, VCAN, NICOL1, COL1A2, GCNT3, MB21D2, ZNF662, SERPINB11, EPHX2, BNIPL, CXCR2, ZG16B, TP53INP2, ETNK2, REEP6, FCGR2A, FLG2, CD207, PGCKA1, IL7R, IDO1, P2RY14, GABRP, UGT1A10, SLC38A5, ZDHHC11, CLDN10, PAIP2B, HERC5, CIMAP2, DSG2, HOXC9, IFI44, ABLIM3, CCL18, NETO2, RBP7, PLAUR, ATP6V0A4, ECM1, HLF, HOXD11, ATP13A4, TPBG, FAT1, PRR15L, TGFBR3, C1QB, CSTB, BLNK, KRT19, LPIN1, SLC13A4, SLC38A6, PRXL2C, AEBP1, SEMA3C, NELL2, PEBP4, HPGD, CYP27C1, FMNL2, HOXB7, TENM2, MYH6, STK39, MYZAP, FBLIM1, FAM89A, KRT13, NNMT, DKK1, KLHL41, EXPH5, TYRP1, SRPX, COL5A2, ELAVL2, SLC2A1, PLA2G2A, IKBIP, CCN1, MMP13, TRIM6, ZBED2, STN1, ADAMDEC1, CP, WIF1, CXCL1, F2RL2, ALOX12B, ACP3, IL36A, CGNL1, PANX1, HAS3, SMIM3, INMT, KIF14, COL5A1, PTPRZ1, CLIC4, PPL, FOXA1, TOX3, SLURP1, VAV3, LAMP5, CYP2J2, CEP55, SHISA2, SH3BGRL2, BNC1, PDE6A, ANO1, PLEK2, SLC6A1, MUC15, TREM1, SOD2, MINPP1, LTBP1, SYTL4, ADH7, RFK, SLC16A14, MPP7, TNC, MYL1, DDX60, TLR2, STRBP, CCDC9B, SAMSN1, SLITRK5, C12orf75, CEACAM5, KLRC1, SCIN, ASPA, HOXC6, CILP, PAX9, CCL4, CLEC7A, SFTA2, IL33, ITLN1, CYP4F3, MMP10, SCGB1A1, SFRP4, FGFBP2, LAMC2, CA3, MMRN1, PITX1, SLC16A1, ABI3BP, BPIFB1, SNAI2, MALL, EHF, FCGR3A, SLC16A7, APOBEC3B, FLRT3, S100A7A, CLDN7, OASL, ABCA8, CYP2C18, TNFAIP6, PEG3, ACOX2, GPX3, NREP, ERVMER34-1, HLCS, PTK6, CTSC, CKMT2, DCBLD1, TNNI2, HSD17B6, C15orf62, HOPX, CFH, IFIT1, PPDPFL, TGM1, CALB2, IL24, NIPAL1, GPR158, OSR1, NTN4, TPST1, SASH1, SCGB3A1, MAGEA4, MYO1B, BICDL2, EPS8L1, CXCL5, TGM3, AGR2, KLF7, CCL11, COX6A2, UBD, DPT, RRAGD, DRAM1, STX19, PAX1, SLC25A23, MAB21L1, FMO2, CFD, CLDN11, SOSTDC1, SLAMF8, CHRDL1, MUC20, SPNS2, BCL2A1, PRSS2
